Paper: PMC10630607
Gene lists read by software from the paper's tables and supplementary files (Rummagene). Names were converted to human gene symbols, whatever the organism studied; row order is not kept.

Column: mmc1.docx-2-Marker
Caption: Supplementary Material
Genes (9): CD14 CD19 CD24 CD38 CD4 CD8A IL3RA NCAM1 PTPRC
